Gene lists read by software from the paper's tables and supplementary files (Rummagene). Names were converted to human gene symbols, whatever the organism studied; row order is not kept.

Genes (9): BARD1 BRCA2 HR LIG4 MRC1 NR1H2 PALB2 RNF168 WRN
Column: v1.xml-TABLE_2-DNA_repair_pathway

Paper: PMC7170175
